Source: Rummagene, which extracts columns of genes from supplementary tables. Genes are given as human symbols even where the study used another organism, and not in the table's order.

Genes (171): ATXN7L3B ZNF439 OCIAD2 MCRS1 CKS1B ELOB RPS29 BEX2 NDUFA1 CSNK1A1 MRPL33 ATP5F1E ALKBH7 RPS5 SARNP RPL36AL LSM5 RPL11 RPL26L1 RABGGTB RBX1 RPS10 BTF3 COX4I1 HNRNPR CRYZ RPS27 RPL39 NDUFA2 AXIN2 FBL MRPS17 CALU SNRPF GZMM EIF5A2 RPL6 SIVA1 RPL29 UFC1 ATP5PO GTF2H5 TCEAL3 CASP6 CMTM8 LSM3 PML NDUFAF5 CLC SLC25A26 KLRC3 ST3GAL1 ATP5PF TRPT1 MRPS11 MRPS14 LZIC SNRPD2 NIT2 DUS2 SRPK2 DNAJC13 SELENOW HINT1 RPL35 PIGP NDUFAF2 TYW3 ERGIC3 RPS21 SESN1 RPL10A UQCRB CD226 MRPS18C EHBP1 HDAC7 BET1L PTRH2 STX8 MOCS2 CFAP68 TMEM258 RPL24 CLN5 COX14 MICOS10 UQCRQ RPL35A UQCR10 MIS18BP1 PHACTR2 SMIM26 FABP5 MRPS21 LYRM4 RPL41 UQCRC2 MRPL11 PASK RPS12 ELF1 PLGRKT ATP5MG WASHC3 RPF2 PHF20 CD160 FASTKD2 RPL37 BCL7C RPS27A ZNF22 TMEM126A RPL27 PPP2R2B RPL12 TIMM22 CNOT6L ZMAT2 CHCHD5 VIPR1 ATP5ME MBNL1 RABEPK ZNF324 SLC25A25 C12orf57 RIOK2 RPS23 RPS3 EEF1D TMEM116 PTPRC PIGM MED8 NDUFA6 DPM3 TXNDC12 LDHB RPS25 RAB33A EMC6 CRYL1 ZNF32 RPS17 NSA2 CFAP36 RPA3 RASA2 CEP95 COX16 EXOSC6 PET100 MKKS RSL1D1 EIF3F IRF4 NIPSNAP1 CCDC186 RPS14 TCFL5 RPL32 TGIF2 SNRPD1 AIF1 NSG1 CA5B KLRB1 RPL22 SELENOK
Column: 41598_2019_45989_MOESM2_ESM.xlsx-GSE39088-Unnamed_0
Caption: DE genes with FDR < 0.2 and 72 with FDR < 0.05 (Supplementary Data **S1**)  Dataset 1

Genes (1698): CDCA5 SDR39U1 SLC36A1 NFATC2IP MCEMP1 DSTN CAMK2N1 EIF3G ATP5PB MAP1S ZW10 RGS2 CCNQ CD36 ENG DIP2A PSMD4 WDFY4 HLX COMMD8 UNC93B1 BCAT1 FLNB MSRB1 SP140 AKIRIN2 SRPK1 SMIM19 ADH5 ZC3H3 REXO1 ASNSD1 GZMM PREX1 ENOPH1 RAB22A CHCHD4 PDGFD PPP1R10 MKNK1 RHBDF2 IL18BP RASSF1 GM2A SP100 LILRA6 OGFR CA4 NDUFB2 HMGB2 SELENOW SAP30 PDIK1L RBCK1 SQOR MYO5A TMEM50B CRYZ S1PR4 ZER1 CD247 POGK TARBP2 RPS3 ARID3A UBE2J1 PSTPIP2 NSUN6 NOSIP H1-2 IRF2BPL CPNE8 EEF1D GLT1D1 OSTC POMGNT1 PSMD10 UBA3 CYB561 FHIP1B KIAA0040 NCR3 PSMC6 RPS6KA1 GMIP RTN3 POLL MAL GOSR1 SNX19 POLR2D LPXN MLST8 DNTTIP1 KLF12 DGCR2 PDZD8 THAP11 TTF2 MIEF1 CITED4 OPLAH ATP5PO GPR183 TTYH2 IL32 CRY1 C5AR1 SRSF3 PPP1R14A SMARCE1 TNPO2 MEAF6 CPEB3 BRPF3 CNIH1 TGS1 SULT1B1 ACTB ZBTB33 IDO1 BRPF1 TIMM8B SERP1 ZNF25 VPS18 PJA1 GIMAP7 ZDHHC18 NOP58 NDUFS3 PAFAH2 OTUD5 KLHL5 TRABD2A C11orf68 CD44 PURA VPS45 GSPT2 SLC9A1 YBEY DYNLT3 ARHGAP26 LHFPL2 RECQL LEPROTL1 CDC14A EIF3L PAXX GTF2H3 N4BP2L1 C3orf38 TCEAL3 ESYT1 ILF2 CD53 LTB4R HDAC1 DDX46 ANKRD54 RBL2 HLA-DMA TBCE FGD3 SCAF8 RUSF1 POP5 SMARCC1 EIF4G3 CLNS1A BIVM TMEM14B MRPS9 GRPEL2 CACNA2D3 CST7 RHOG FNBP1 AIM2 PMPCB OSBPL11 FCRL5 LRP10 EPB41L3 DENND11 POLR2B BLOC1S4 ATL3 IL4R PRPF31 PEA15 FOXO4 SIPA1L2 ZBED11 NSMCE4A ASCC3 ITGB1 UBAC2 TPMT GRIPAP1 ZNF22 TBC1D2 GORASP2 RGS14 CLDN14 ZNF277 SIK3 MYO1F XPOT SNAPIN IL2RA BTF3L4 IKZF1 ATP2C1 ALKBH7 HMGN4 CYSTM1 TCERG1 RUSC1 APAF1 DDB1 BIRC2 FN3KRP ETS1 CEP162 TMEM209 AIF1 TC2N SYT11 SEMA6B ZHX3 ZDHHC19 DENND2D ERGIC1 GTPBP6 IL1RAP CYBC1 GPD1L STT3B EIF3D PDK3 FXYD5 CD5 HK2 TGFA RPS19 DEF8 LYAR KCTD6 G3BP2 GMFG SLC26A8 GANAB CRYZL1 LGMN TCEAL8 RALGAPB POLE4 BMF MTF1 COCH USB1 TLE4 PCBD1 MYBPC3 LYRM2 USP16 RPS6 KLHL42 RTF2 IRF2BP2 CKAP4 TUFT1 YTHDC2 ETV6 EID2 MOB4 VMA21 CX3CR1 CDKN1C RSL24D1 GEMIN2 PDZD4 PPOX SLC11A1 RMI2 AASDH FBXO38 MYL9 CCDC86 NDUFB7 PEX2 CSPP1 GART SPTY2D1 DPM1 SKAP1 STING1 KIAA0319L NADK RBM3 EIF3H DDIAS HAL CD2 BAG6 PARVB MGAM NUDT21 UBE3C POLR1C ACOX1 MRTFA PPP1R13B CFLAR RUBCNL CACYBP ZNHIT6 PACC1 CYB561D2 DSC2 RALB HNRNPA0 DPYSL2 TSR1 ADCY7 MZB1 IGBP1 EPG5 NDRG2 SLC25A3 NONO MGST3 ACTR1B YIPF1 MME CHST15 TP53INP1 MRPS18A PRR5L NAA25 FASTKD4 OSGEP KRIT1 UFSP2 SF3A3 SH2B3 MANBAL HIPK2 RAD17 MXRA7 TMEM41A TSPAN32 UPP1 SNRPB2 IP6K1 LSM4 TMEM256 BNIP3 PPP2R2B KDM4B TACC3 AKR1B1 PPTC7 NOAZFP ATP9A NSA2 NPC1 MED10 PDLIM7 AHCYL2 MBD6 SCOC MITD1 NUP93 TMEM86B TUBB CD4 THYN1 NTAQ1 NECAP2 SLC30A5 SHISA5 EIF3E MAZ SH2D3C KLF13 SIGLEC10 RBP7 ANKMY2 ANXA2R H1-0 TFE3 SLFN5 SF3B1 GRAP UBL3 MTMR3 GADD45A CTDSPL2 UCHL3 CD48 ASTE1 KCNJ15 TIAM1 ICOS NR3C2 GZMA PRMT3 GBP4 CSNK1G3 APOL2 RNASEL GNB1L H2AJ ZSCAN32 SRP9 GOLGA4 CAMK1 TYK2 PLCG2 PRKCH CAPZA1 M6PR C1RL FNTA EIF4B DDX55 CSTF3 DCTN4 AHCYL1 PLGRKT PGAP3 CTPS1 HPS5 DOCK7 LSM3 LFNG STAMBPL1 BCL11B SMDT1 NDUFB5 LSM8 IFI27L2 RPS29 HDHD5 CZIB ATP2A3 SNF8 ZUP1 SAMD4B RGL4 PTK2B TCIRG1 AQP9 RPAIN UHRF1 ORM1 GAB2 FASTKD2 GTF2A2 NUCB1 UQCC1 TFCP2 LCLAT1 TBPL1 NUP42 AK3 SQLE WDR74 CCT4 C3AR1 ZNF235 VIRMA GTF2E2 CD24 CCR3 IL12RB1 NXPE3 DHRS12 RMI1 SLAMF1 ZYX RNF149 ZNF615 CD72 SLC25A26 TNRC6A VPS39 MBOAT7 HOPX ABLIM3 SS18L2 SLC67A1 MAF GLS NRM ATP5MC2 MAPKAP1 LRRN1 MARK2 CS VPS8 NPL EIF3M SH2D1A PTPN2 SRGAP2 ZNF213 ZFAND3 RNF216 IL17RA GNG8 PRADC1 CDC20 PROSER1 VPS35 CD52 ECI2 WBP11 ADD1 WSB1 CORO1C TM2D3 PRPSAP1 DENND3 YRDC ULK1 ZFP36L2 CRTAP MS4A14 IARS1 SRFBP1 METTL9 HTATIP2 DDX19A MPO TMEM204 LRG1 BCL7B ARL2BP E2F1 MDH1 GIMAP8 DAP3 DDX10 JDP2 UXT DYSF EIF2A B4GALT4 ZNHIT3 IFITM2 LYRM4 KLHL18 DNAJC21 ARID1A HSDL2 UBXN1 SLC4A7 GSN GTF3C1 RRAGC ADNP2 COPS8 HSP90AA1 VPS9D1 STN1 SIAH1 SRSF10 RABL3 LCOR IMP3 FASLG WDR75 NCOA3 RABAC1 ABCG1 CD1C HSF2 ATOSB TRIM68 TCAIM SMARCD3 NLRC4 FLOT1 ACSL1 ZCCHC9 S100A6 NELL2 CEACAM1 RALA PPP2CA NDUFB8 TYW3 TIMM21 DOCK10 ARHGEF3 TSFM HEG1 TSPAN31 COX14 DBP RAB11FIP5 MAN1A1 RPL3 APEX1 DENND2C ZPR1 RPS2 ANKHD1 BTNL3 H2AC18 ZNF329 RBM47 CD160 U2AF1L4 NAA20 CYP4F3 SMYD4 MYBL1 NGDN PEX1 UNC50 BEND7 DDX21 TOM1 CCNC NSD1 MED23 ANKRD46 KLRG1 PIN1 YPEL3 AIMP2 SON PSMD6 MAGEE1 TMEM62 SHQ1 NDUFA10 LMO4 TSHZ1 WRN BMX UTP6 DRAM1 F2R EEF1E1 SYTL2 EVL TMEM134 OXNAD1 ACLY INTS4 PHTF1 TPST1 FEN1 MAP3K14 SRF MAP2K2 TMEM109 MOAP1 GLOD4 GPN2 TBC1D10B RETREG2 PRNP CLEC4E DHX15 NUP205 POLR2G RAB9A KIF2A OGA SNX22 SERPINB9 REM2 LY9 CCNJL CHN2 SNRPF LRRC47 ANAPC10 NAPA DRC2 TASOR MARK3 RCN1 TEX264 IDI1 TREML1 PAM16 NCOA1 CHFR IFRD1 GATA3 ST3GAL2 SPOCK2 SP4 DPP7 COX7C CD2AP SIGIRR FLOT2 SLC2A5 ATP6V0E2 VMA22 DCTN6 TMT1A DHX30 CEACAM4 LYST DICER1 COMMD6 G3BP1 POU2F1 EXT1 PHOSPHO1 ANKIB1 MAPK7 CCT6A XPO6 RENBP PTGER2 CPED1 RMDN3 EIF4H CAPG TMEM131L PARP16 RAX2 DENND1C IFFO2 SLC7A6OS PARK7 BET1 RPF2 MRPL22 ANP32A XKR8 E2F3 CD33 PGLYRP1 CYFIP2 MGAT3 SLC25A15 DERL1 PCBP1 SLC2A4RG UPRT EPOR FAM171A1 C5 FBXO21 UBE2I TMEM71 MTMR4 BRI3 CNOT7 REPS2 TAF1L KIAA1191 UBE3B RINT1 SCML1 XRN2 PDE3B S1PR1 MGAT4A KLHDC8B KLHL2 MED25 KDM6B TMED10 LPAR2 NAAA FBXL20 PPP2R5E MRPS21 CD3D SLC19A1 APH1B TMED5 TTC39C PLAAT4 ACYP2 SLC9A6 ADAM19 SEC23IP RAB4B MEFV CPSF2 DDX28 CAT MRPL36 NARS1 SKIC3 METAP1 ARG1 MON1B SPTSSA RANBP6 SMIM3 SAMD14 KBTBD7 MKNK2 CLIP4 S100A4 WIPI1 UPF3A DGAT2 TLE5 DNM1L ZNF831 PTDSS1 MED13L NIP7 PRDM8 ADCY4 SF3B6 SLC7A6 KYNU THAP1 FAM32A TSEN15 TRIP12 TNIP1 EIF3F TSEN54 AP3M2 YIPF4 IPCEF1 CWC27 MMP9 PUM1 NAP1L1 EXOSC5 NBDY CD28 NAT10 CD3G NACC2 DCAF7 FADD QPCT CENPK UBAP1 RPL6 RPLP0 HABP4 DDX19B NEDD9 FCRL2 SLC9A8 NIPAL3 COPA MORC2 ANPEP LANCL1 NXT1 H2BC5 NOL7 PYGL POLR1H PHRF1 BBS9 IL7R MANSC1 GLRX3 LPIN1 STK39 TRAPPC13 HMG20B STAT4 STRADA CHIC2 ANXA1 ACP1 CLEC4D TMEM69 COX20 SORBS3 DGKD TBC1D4 SNN SH2B2 ERMARD HLA-DOB QRICH1 CAMK1G CRLS1 RPL27A FNDC3B RFXANK PHC2 NRROS NKRF CXCL1 SRBD1 MRPS35 NIF3L1 STAT3 OGT S100A8 ZNF787 CAPN1 ZMYND19 TNPO3 WDR54 SNRNP200 ASAP1 RPS23 VPS29 SYPL1 FLT3LG TUSC2 MRPL32 SRA1 ZBTB21 GDAP2 IFT38 CYRIB HMGN1 PIGP MVP GYG1 RPL32 KPNA3 CD74 ZZZ3 TMF1 MPC1 ACTN4 ABCE1 WDR11 NPRL2 MTRF1L TOMM20 BOD1 AHNAK RNF144A PTGR3 TLK2 ACYP1 BANK1 CMTR2 GOT1 FAM13A PHF21A RPL19 DOK2 CLEC10A ZCCHC8 THEMIS SLBP ATG10 CDA ATP8B2 RAB1A MAP4K1 PPM1M SPIRE1 GSK3B SELENOO CSNK1E TRIM4 TMEM218 MIF4GD FKBP1A TTC5 TM2D1 TRIM33 ORC5 AGPAT2 NSMAF CD40LG CBLL1 DNAJB6 TMCC3 ERCC5 DHTKD1 MLLT11 IFNAR1 SLC20A1 TLR10 PHF10 HSPH1 CMTM5 KDM7A USP10 RBM27 TPCN2 AP1S2 POLR2F ARHGEF11 ALPL C12orf57 CDC42SE2 MTPAP DCAF10 INKA1 USO1 PDHB HIGD2A NDUFA12 CTSA PADI4 THBS3 ZNF281 PLBD1 ID3 PADI2 APMAP RWDD1 GNPDA2 STMN3 FBXL16 DDX24 MZT1 TMEM120A TNIK CCT8 GGH IFNGR2 BEST1 EIF3K MS4A7 CERK AXIN2 MAGEH1 OSCAR TLN1 GFOD1 ENTPD1 UCKL1 TIAL1 RIPOR2 BHLHE40 SLC2A3 EPN1 SLC10A7 STXBP2 SMAD5 MRPL33 PPP1R3D OSBPL2 AFTPH PREP FURIN MYC ALDH1A1 TVP23B P2RX1 PRMT5 SLAIN2 XRCC5 MRPL18 GAPDH PPWD1 MYOF ZHX1 LETMD1 SLC43A2 MOCS2 TCTA ABRAXAS1 RBBP4 CHD7 CLN5 LCMT1 ZNFX1 ERCC1 PLEKHA1 PARP10 BBS1 PYROXD2 ADPGK NOP53 MRPS34 ZNF101 GPN3 SLC25A16 IL18RAP MCRS1 SIGLEC5 RTL8A MDFIC GSE1 UBALD2 SKIC8 USP14 RAI1 LCK ELF2 ESYT2 TCF12 POLR1E RFX7 DHX34 NSUN2 RPS18 CCDC88B OXCT1 SEMA4B SLC25A12 SH3BP5L PNOC MB21D2 PCCA FCGBP GNL2 KDM1A SDHAF1 SMARCAD1 FBXO3 MICAL1 TOMM22 IDH3B RIOK2 GCH1 F12 DNAJA3 MTARC1 MYL6B BEX4 ARHGAP27 EBLN2 SPRED1 IER5 MATR3 MSANTD4 GLYR1 WASL MTMR11 OXA1L CD55 EMC7 SPI1 EIF2S3 NUP62 KLHL9 RBM45 BCL6 MXD3 SBK1 KIAA2013 PSMG2 TGIF2 TPK1 RRP1B PRRG4 PRKAR1A MLLT10 KIF21A MED12 RGL2 SARNP NCK1 SUN1 CAMSAP1 DNAJC13 FRMD3 YARS2 WDR82 DNAJA1 CD19 MLF2 SH3BGRL ITGA4 EXO5 EHD3 TSPAN14 RXYLT1 CD79B RORA GNB2 TFG DCK IL10RA ARMC10 UBE2Q2 LAMC1 LLGL1 HINT1 NEDD1 ST6GALNAC2 DCTD DNMT1 ZNF232 METAP2 MTX1 RAP2A SFR1 COP1 CRIP1 ZFAND2B RNF114 PLXNB2 MLH1 ATG2A CDK14 SLC27A1 MAGT1 S1PR5 UPF1 SLC22A15 CALCOCO1 RASGRP1 JAK1 S100A12 PDCD6 BTBD7 ACACB PPM1K NDUFB11 CSF1R FAM110A FDPS REV1 CD6 ENHO SLC25A20 F5 BTBD1 NUDT9 ZDHHC8 MRPL35 TIMP2 TMEM181 MYO9B ZC3H14 PSMG1 ANXA3 RALGAPA1 FIP1L1 PMM2 PRAG1 TBC1D31 POU2AF1 WDR36 KDM2B TMEM14A SLC39A8 KTN1 NCBP2 ZNF16 UBASH3A TGIF1 MAN1C1 ADAM8 PGD RNF24 PRRC2C VNN1 PTPRC CILK1 PPP1CB ARL1 PTGDS USP1 RAB33B CLASP2 CTSD TLE1 TMEM126B ADAR RNF214 SLC2A11 DNAJC27 VASP BRD3 PIK3AP1 CSNK1G2 DHX9 MSL1 AGAP3 TGFBI TNF TARP DNAJC8 LY96 DDX50 PLP2 TBCA IP6K2 MED27 ITGA2B NDEL1 TMEM230 SLC66A3 FKBP3 RRAGD NDUFAF5 CHPT1 TTC27 GAL3ST4 RPL27 STX10 LDLR MACROH2A2 TRAF3IP3 SMN1 NLRC3 NIBAN3 CCSER2 RNF141 PRKX MYL6 ICAM2 WASHC5 ASB8 FHIP2A RFX1 STAM ROPN1L TRPM6 CEP95 TNFAIP8 MPDU1 H2BC21 KCMF1 ORC3 HNRNPR VEZT BRCA1 COPS4 BRIX1 PAFAH1B1 DNAJC4 ILF3 ENOSF1 MRFAP1L1 NDST1 APIP EXOC6 C5orf15 CUL5 OPA3 EMC9 NUP107 ZDHHC2 TMEM91 TRIM25 FAM220A FOXJ3 LIN7A PTPN4 CLEC4C EDAR CD22 EAF2 CD84 TDRD9 MRPL52 HLTF GAA ASPM ITPK1 ABHD15 VAMP8 ABTB1 ABCA1 NFYC CCT2 ST3GAL6 DBT AIRIM TLR1 HK3 ACO1 RTEL1 TMEM150A CLEC2D UBN1 TM9SF4 SUCLG2 TMEM116 ELP2 DYRK2 AKTIP SLC25A43 ILK OPRL1 FRAT2 ALOX5AP NLRP12 GGPS1 ADAM17 EPHX2 ATM KLHL20 SEMA4C RPL15 RPL22 ABHD2 RCAN1 ANKRD13C S100A11 ARL14EP ZNF133 PLPBP CFP SMIM24 MAPKAPK5 MTO1 SPAG7 HNMT MARS2 PLEKHA3 MMUT LSM5 PASK CRISPLD2 HEBP2 SNX30 TSR2 BCOR EMC6 MTCH1 STX3 KIF5C SOCS1 MBIP CALM1 PUS3 TYSND1 ZSCAN21 RPL8 HACL1 RTN1 RFTN1 ASPRV1 BLK FAM168B PTPN11 PPHLN1 DUT NME3 SP3 ZNF692 CCNY FOXRED1 KIAA0586 ATP5F1C ASF1B PABPC4 SERPINA10 PRKCQ ATF2 EIF4G2 TCTN3 DHRS13 KIAA1143 SSBP1 NAE1 MAP3K11 FUT7 EOLA2 MCEE RNPC3 ZNF256 CASP2 CAMKMT ANGEL2 FUBP3 SRPK2 FASTKD3 TMEM14C OS9 RUFY1 RPS14 NIN SH3KBP1 TPM3 PXN PQBP1 VPREB3 SLC41A3 CYP27A1 CEP85 DNAJC3 PPP2R5A SAMD3 C1orf174 CD8A GDE1 MFN2 IQCC PPP2R5C THUMPD1 EIF2B5 ETV2 IARS2 SLC25A36 GDI1 H3-3A RNF122 MRPL28 CD244 VPS37B FCER1A LAGE3 LPAR6 IRAK3 PCED1A SEC22C ZNF609 SNRPD2 WNK1 TIPARP ZBED4 BST1 ACRBP ORMDL1 STX2 EMC4 RIN3 S100A9 SDE2 IRF4 SRSF4 RASSF4 BLMH TMEM140 MAN2A2 ZMYM4 GNPTG TRIB1 COA8 KIF1B ELL2 TSEN34 SHKBP1 FKBP5 GALNT11 MED16 SOCS4 SMAP2 CPVL RAB29 DIS3L CDK6 EHBP1 FRAT1 ZBTB9 CRLF3 SOCS2 GALT TOP2B UBE2G2 ECHDC3 SLIRP PTGER4 ARMCX3 RAD54L2 G6PD SNX11 TXNDC11 KLHL3 RANBP3 MFNG DDAH2 RBM23 KLHL8 INPP5E MACIR CRYL1 TCF7 POLR3K AMD1 COX6C RNF31 DNAJC24 UFM1 PRKCZ VASH1 PPA1 FCRLA RSL1D1 PDCD7 TGFBR3 MAT2B GALNS NOPCHAP1 CD86 CCNA2 PLCG1 TMEM63A SERPINA1 LSM12 P2RY10 ABCB1 LIPA TMEM154 MAP2K1 IGIP PID1 TRAT1 N4BP2L2 SLC25A24 COMT GATAD2B SIN3A NSMCE2 DUS4L QSOX1 RPL7L1 NR2C2AP SAMHD1 JUN BACE2 KCNMB1 UBLCP1 ATP5PD FOSB ZNF134 NSUN7 RCN2 TALDO1 PCID2 SLC37A3 TREML2 AGPAT5 ZNF438 ZFAND1 DFFA ZMYM6 ZFP90 SEH1L HLA-DPA1 HDIP1 UTP18 AUTS2 SLC35A5 PDLIM1 CDC26 TOLLIP TRIT1 PDXDC1 TUBA4A DPP9 TRAPPC14 ZNF792 LEF1 RPL36AL COMMD10 TLR2 ATP1A1 FBL IL5RA EFCAB14 ITK ARRDC2 SELL NUP35 MRPL3 ABCA7 ALKBH5 STARD10 TAF9B UBE2N TRIOBP NBEAL2 BBS10 CNOT2 PHACTR1 EEF1A1 CD96 TSPAN9 TRMT11 RBM4 EDEM3 ATAD1 MRPL20 TMEM184B KLRB1 CDKN2D NFIL3 MAST3 BBS4 MRPL48 MRPS6 ARL6IP1 NCF4 ZNF211 CFAP298 BAG3 CMTM8 INTS8 SLU7 RNF103 FITM1 NFE2 HDC CAPRIN1 IL18R1
Column: 41598_2019_45989_MOESM2_ESM.xlsx-GSE49454-Unnamed_0
Caption: DE genes with FDR < 0.2 and 72 with FDR < 0.05 (Supplementary Data **S1**)  Dataset 1

Genes (53): LGALS9 PARP3 DCAF11 TRANK1 UPP1 FCHSD2 IGHMBP2 GPRC5B PGAP1 MTM1 GALNS ERCC1 YBX3 TLR5 H2BC12L NPDC1 H2BC5 GPR171 ASB6 CREM LAMP3 ETV7 SOCS1 TNIP2 FBXL8 RAB11FIP1 INSL3 APBA3 ARHGEF3 TULP4 RELB TRIOBP TMX2 ICA1 SOCS2 PSMB10 TYMP TFDP2 SUSD4 SLC25A15 PTGER2 TRADD TUBB2A GADD45B SELP USP11 NLRP2 CGGBP1 PIM1 PDCD10 RASGRP3 H2BC12 ME3
Column: 41598_2019_45989_MOESM4_ESM.xlsx-CD4_Floralwhite-AHR
Caption: genes that appeared in more than one module before GSVA enrichment scoring (Supplementary Data **S3**)  Dataset 3

Genes (175): H2AC6 KLHDC4 EIF4ENIF1 TSR3 PRPS2 THADA MAPK13 ATP5IF1 CYB5R4 RGS1 TIPARP DMAC2 YEATS2 IL10RB ELP3 SMS ASCC1 PDE4B STX8 STK4 ZBED1 TNFRSF1B ABCC10 KCMF1 ATP6V1D NUP155 CHST7 ZPR1 GTF2H5 WRAP53 BUD31 MRM3 PFDN2 CHMP4A TBC1D1 SLC5A6 RTCA ACOT9 TFPT CHN1 PPIE MEOX1 FBXO7 STAM NRBF2 BEX3 RPUSD2 PGM1 NADK ING2 PCIF1 RTF2 LPCAT1 ZMIZ1 DYNC1LI1 RAP1GDS1 TJP2 ACTR3 FIBP MAF ICOS HDGFL3 TINF2 PLXNC1 IDH1 PDSS1 CD28 CNDP2 ATG4A RNF8 RABGGTA CEACAM5 OTULINL IL18R1 PARN PIK3C3 MFAP1 TNFSF8 PIP4K2A NFKBIE MRGBP RAD50 PRORP BAZ1A HAUS7 TMEM156 NCK1 C1orf50 PDPK1 C2CD3 SENP5 MTG1 PPP2CA MREG PAF1 APTX NSD1 PANK2 STN1 DEF8 CLN8 RABIF VRK1 STOML1 CCR5 GRAMD2B SAP30BP SNW1 SDHA PCTP PEX26 ZC2HC1A JAM2 UBE2D1 NCF4 PMAIP1 NOP16 IDS ZNF226 POLR3C DGCR2 TAF12 IER3IP1 CASK TBXAS1 GMFG GGCT SNRNP25 GEMIN6 DDB2 TPK1 DDX54 ATMIN SERPINI1 NCAPH2 CPT2 LRRC8D TRIM5 TMEM11 MIOS GMPS ERAP2 RYBP DHTKD1 GM2A CSTF1 SLC61A1 NME7 EZR COPS5 F5 ELOVL6 UBL5 EBNA1BP2 ARPC1A DYNLL1 ETFB LAMTOR5 DGUOK PEX13 MYL6 MRPS28 FANCL PPRC1 SH2D2A GTF2B GLB1 USP39 COQ2 TARS2 POLR3K BHLHE40 FDPS PWP1 EPS8L2
Column: 41598_2019_45989_MOESM4_ESM.xlsx-CD4_Turquoise-AAMDC
Caption: genes that appeared in more than one module before GSVA enrichment scoring (Supplementary Data **S3**)  Dataset 3

Genes (75): NPC2 PLEKHB1 TKTL1 ERN2 PACSIN2 PMM1 VGLL4 NCOA1 TSPO TRMT112 ATXN2 EIF3G PABPC1 SLC35H1 BAG3 FOXO3 EPHA1 APRT KLRG1 CD44 FTL SF3A3 PSAP ALDH6A1 METTL9 SPAG8 CDIPT UXT APBA2 PABPC3 ARL2BP GPX4 VIPR1 SERINC5 MAGED2 RCOR3 POLR1E ZMAT3 FCGRT SGSM3 INPP5A CERK KLRB1 SEMA4C HMCES MYG1 HSPA1L ALDOC ZFAND3 PTDSS1 UBE2E3 UBA52 GTF2F1 ENO2 GPR27 ORAI2 IGF2R RPS5 DDAH2 VPS51 RPS14 SCPEP1 RPL29 ARCN1 CDC37 DNAJB1 SPOCK2 GTPBP3 MMP24OS RPS19 SVIL RPL8 HOPX MED21 TRAPPC6A
Column: 41598_2019_45989_MOESM4_ESM.xlsx-CD4_Orangered4-ABCB1
Caption: genes that appeared in more than one module before GSVA enrichment scoring (Supplementary Data **S3**)  Dataset 3

Genes (76): WWP1 THAP1 VCAN PCNP ULK2 COMMD8 TMEM115 DTWD1 SRP9 SNRPA1 CD9 PSMD10 IBTK ZNF292 PPP2R3C SELENOF CPEB3 ZFP36L1 PFDN4 VPS54 REV3L CEBPD GLUL LILRB2 KTN1 KCTD9 CYP1B1 RTN4 CLPX RP2 MKNK2 EP300 YTHDF3 NXT2 MAK16 SEMA3C MCM9 TERF1 ARMCX1 CEBPB C5orf22 FAM216A ORC4 STXBP3 TAF11 TOB1 AUH RNF170 OGFRL1 CCDC91 AKAP7 SP2 SUCLA2 NDUFA5 CSGALNACT2 PRRG4 ZSCAN16 KIN MFF IMPACT GNPTAB DENR ZFAND6 CLIP1 BLTP3B TRIM8 TRAPPC13 WBP11 NUMB C5AR1 EWSR1 CHMP2B DUSP11 ANP32A MICU2 HUS1
Column: 41598_2019_45989_MOESM4_ESM.xlsx-CD14_Plum1-ABCD3
Caption: genes that appeared in more than one module before GSVA enrichment scoring (Supplementary Data **S3**)  Dataset 3

Genes (75): ATP11B RNASE2 RGL1 MED28 SLCO4C1 KLHL9 MYL12A TMEM131 ZNF267 TIGAR PPM1D MGAM HELZ PER2 CTSL DDIT4 CTSC MYOF KCNJ2 DHRS7B DRAP1 TYROBP ST3GAL5 CXCL10 BCL10 MAGOH BACH1 NAT1 HLA-C IFITM2 TFIP11 TMEM50A RAB11A TRAF6 MSMO1 CREG1 ABRAXAS2 HLA-A RBM7 MAFB ARID3B HNRNPA2B1 MYC TMEM123 DBR1 FCGR3B S100A11 TLR2 IRF9 STS MS4A4A PIK3CA NFE2 BST2 NT5C2 RC3H2 STAT2 CHIC2 RNASE1 SLC30A1 MERTK S100A8 C3AR1 FPR2 ENPP4 RPS27 TDP2 METTL18 FKBPL MILR1 CALM1 MYL4 RNF122 MRPL16 TIMP1
Column: 41598_2019_45989_MOESM4_ESM.xlsx-CD14_Yellow-AGRN
Caption: genes that appeared in more than one module before GSVA enrichment scoring (Supplementary Data **S3**)  Dataset 3

Genes (33): CEMP1 CD3D MASP1 HAP1 CHD4 KANSL3 STK39 TNNI3 TMEM59L NDST1 ZNRF4 ASXL2 PRODH HYAL2 RNGTT CCL5 ITGAL MICAL2 S1PR4 TCAF1 OCA2 ENSA RRP15 KSR1 AGTPBP1 FLCN PRDM14 PAX8 SFI1 POLR2C MMP9 SLC12A4 APOD
Column: 41598_2019_45989_MOESM4_ESM.xlsx-CD14_Greenyellow-ACVR2A
Caption: genes that appeared in more than one module before GSVA enrichment scoring (Supplementary Data **S3**)  Dataset 3

Genes (131): PLCD1 CCDC9 BAIAP2 PKD2L1 ONECUT2 RAP1GAP BBS1 SMARCD1 FUT7 LRCH4 BTNL3 TOP3A KDM5C NNAT ARMC7 LDB3 CAMK2B RHO PLEKHG3 RBM17 NAA10 SERINC2 CA1 MYO19 MED12 CTNNA1 STK24 CHRNG SHQ1 SF3A1 ALDOB DYRK3 DOCK1 POLR1D TNK1 GOLGA3 GIPC1 DAXX LRRN2 MUTYH GCNT4 EPHB4 EPHB6 MRE11 DHX32 PTGES MDK NFATC4 RAB31 RPGR MUC3B PCYOX1L ZSWIM8 DRC4 BAZ2A MAPK8IP2 NPR2 TBX1 COL6A2 KIR2DL2 FXYD3 NIPAL2 SORBS3 UBL3 SYT13 MPPED1 ACOT11 SLC28A1 PKM OPHN1 SUPT6H IQCC ANKRD2 MARK4 TMPRSS15 THUMPD2 S100A13 THY1 TRIT1 LUZP1 TMEM109 ENTREP3 BARX2 ZBTB22 HDAC6 WDTC1 SIGMAR1 PLA2G6 SFN LGALS2 GDPD5 PIPOX GABBR2 AGER COA7 RPH3A MINK1 RAPGEF3 NR4A1 CCDC71 PDGFB ITPK1 CHRNA2 CA14 PTPA CDC42BPB NPEPL1 CPD PRAF2 COL1A1 C5 ALS2CL USE1 OCEL1 ST6GALNAC2 SPACA9 MAPK8IP3 MYO7A ZMYM3 MBP PLCB3 SMC1A ZNF629 PEAK1 DYRK4 NTM MACROH2A2 TRO GBF1 PAPPA2 UNC13A
Column: 41598_2019_45989_MOESM4_ESM.xlsx-CD14_Pink-ACAN
Caption: genes that appeared in more than one module before GSVA enrichment scoring (Supplementary Data **S3**)  Dataset 3

Genes (58): STEEP1 RPL38 SUPV3L1 THRA EEIG1 PRCP INPP5E WDR70 TIMELESS EMID1 STARD8 BEST1 AVPI1 ARMC6 FXYD2 WNT10B GALT CDX1 LLGL1 ITPKC SCML2 TUB ADGRE3 AQP6 TYW2 FASTK RPS11 PCDH12 GABRR2 YJU2B KRT31 MTARC2 PBX2 ZNF862 NTRK3 LRRC14 OXSM RAB3IL1 CEACAM3 NIT2 HMGXB3 TBX5 POFUT1 OR2H2 C22orf31 SLAMF8 HSPB6 MAP3K10 C1orf54 TRPM6 KLK3 TRIM45 PPIG PVR ST3GAL4 PPP1R26 PLEK2 RIN1
Column: 41598_2019_45989_MOESM4_ESM.xlsx-CD14_Purple-AATK
Caption: genes that appeared in more than one module before GSVA enrichment scoring (Supplementary Data **S3**)  Dataset 3

Genes (56): LYRM4 THAP11 FAM162A PHB2 POLR2H MPST CRTAP APEX1 TAF15 NAE1 AFG3L2 FCER1A MXI1 CYP27A1 HINT1 FLII EIF1 EIF4EBP2 RPLP1 INTS3 BTF3 ISG20L2 ARMCX6 DUS1L VENTX DHX9 EIF3D MMS19 PSKH1 RPS10 LY86 COPZ1 POLD2 LDHB SPINT2 PRKDC VPS4A SHLD2 SLC11A2 FXN CASC3 KDM6B MAP4K1 FOLR2 ENG PTAFR FBRS TBC1D12 MAPK7 GOLGB1 HLA-DQA1 SLC5A3 OXA1L RPS4X AUP1 LAS1L
Column: 41598_2019_45989_MOESM4_ESM.xlsx-CD14_Sienna3-ACIN1
Caption: genes that appeared in more than one module before GSVA enrichment scoring (Supplementary Data **S3**)  Dataset 3

Genes (284): TRAPPC3 GMDS COX6A1 SBNO1 PSMG2 TMEM147 CDK4 MRPL24 ELAVL1 OIP5 TMEM59 CINP RECQL4 NDC1 GNB1 FANCG THEMIS2 FANCI NDUFA7 SEC23IP SHMT1 NDUFA13 HYI GOSR2 TUBB2B CHCHD2 DONSON SPC25 BLMH SLC39A14 YIF1A EIF4H AKR1A1 MMADHC HES1 CRADD OGDH PSMD8 NCAPH CLPB COX8A NOP10 SPAG5 CARHSP1 YKT6 MRPS2 H2AZ2 TMEM97 LRRC42 FKBP1A RFC5 MTFR1 PRCC KPTN ABCF2 KDM4A F11R LGALS1 UQCRC1 AUNIP APH1B WDR1 EIF4G1 VAPA ADIPOR1 SZRD1 HEXB ELL GOT1 UBE2D3 CCNE1 NAPG NASP ALDH18A1 ZNRD2 IL12A TUSC2 RAD54B GTPBP8 GINS3 POLA1 GADD45GIP1 MYDGF GABPA PRC1 UBFD1 MDH1 TOP1 CNIH1 PIM2 GINS1 MRPS7 ACTG1 CDCA8 MRPL23 GUF1 RTL10 UQCRFS1 MCFD2 SKA1 CLIC1 USP14 ABCB9 PARPBP NCLN FLAD1 KIF4A RABAC1 RNASEH2A DNMT1 WDR12 PSMB2 TIPIN AP2S1 CCT5 SMC2 CHAF1A WDR76 UFD1 MCM4 CDK2 APOO MRPS34 ZWILCH PSMB6 SCAMP2 APIP IDE CENPF DAZAP1 PSMB5 TMEM106C LANCL2 NRBP1 UBE2H PSMC3 UROS GABPB1 BCAR3 SLC25A3 PPIF ISOC2 PRIM2 RAB6A PSMB8 POLE2 BPNT2 MRPL40 SNRPF TMED9 ITGAX PHB1 MIS18A TGOLN2 HMBS EDC3 PPAT SFXN1 HSD17B10 KIF23 CAMKK2 DDB1 BUD23 MAPK6 RRM1 S100A4 AK2 SUPT4H1 POLA2 HMGB3 GALE PBK ANAPC15 PSMD11 EMC6 MET TPGS2 DTL ATAD2 STIP1 MTX1 TM9SF4 UBE2S ZNF35 TMA16 FOXM1 SLC35A2 HOXB7 DPP3 ATP5PD TTK DNAAF1 NDUFA2 CDCA4 ACTR1A KIF2C UBE2L3 CSRP1 PRRC1 TRAPPC2L MPDU1 SLC25A11 PCCB NDUFS7 KIF18B CDK5 IL2RB DARS2 TXLNA NEMP1 RAP1A ITGB7 STAM2 CDC45 RAD51 GLRX GALNT14 TPX2 PKMYT1 GRB2 LSM12 POLDIP3 GAR1 PXMP2 EMC9 RANBP1 GTSE1 ITCH PAGR1 RABL6 AURKB GATB ZNHIT1 SLC39A7 ACOT7 CYC1 HACD3 ATF6 STIL PLK4 PRDX1 XRCC5 PRKAG1 ATP5F1B NET1 LMNB2 LTB4R ORMDL2 NAA35 TIMM13 RRAGD DNA2 SRPRA EFCAB11 FA2H SAE1 GDE1 LSM1 SDHB MRPL44 POLR2D PLOD1 COA4 LAMP5 NDUFAF3 ALDH3A2 SLIRP GINS2 VKORC1 PROSER1 ASF1B PPP6C PAFAH1B3 BSG CENPM TSLIG2 CENPA MAGEH1 MGAT1 CREB3 GTF2F2 MCCC2 KIF15 TMEM248
Column: 41598_2019_45989_MOESM4_ESM.xlsx-CD19_Darkolivegreen-AACS
Caption: genes that appeared in more than one module before GSVA enrichment scoring (Supplementary Data **S3**)  Dataset 3

Genes (177): SCAMP3 CYP4F12 NDUFB2 E2F1 NKX3-1 VPREB1 KCNQ4 ADGRD2 TCEA1 JAG1 RSPH6A LRRC41 CHN2 UBE2NL SGTA HROB CCDC186 KPNA6 VCX2 PSMD3 TOR3A ARSA NPAS1 NHP2 HAX1 ZNF282 PPP5C CLPP CCNF THAP3 ACP2 DBP WDR18 SUMO2 POLR2L IL1RAPL2 AP1S1 DPM2 PSMD5 ACLY HSPA6 ANO10 PPP1R14B PSENEN ERLIN1 IQCE PLK1 PAM16 PPIC MROH7 SLC52A2 UPF1 BYSL NOLC1 MCAT TOX4 AURKAIP1 KCTD5 UBE2Q1 AKIRIN1 GCDH EIF2AK1 TMEM223 GANAB LYPLA2 HAPLN2 ALDH3A1 SLC35C1 PTPN9 HOXC4 RASGRF1 ARF3 CXCR3 APEH SLC4A10 MAPKAPK3 PTP4A3 MRM2 LDHC PNMA2 DLEC1 STXBP6 SEC24C CCNP SARS2 HNRNPF PFDN1 FOXRED2 ZNF609 P3H1 PTGES2 PTBP1 PLA2G2D TEX261 OXCT2 RANGAP1 TADA2A ATOSB NEUROD4 SLC1A5 COPE HDGF UBE2N ATP6V0B LILRB4 TCF25 VARS1 BTG2 CRMP1 LTK SAMD14 VAV1 ALG3 PPP2R3A NOL3 DNAJB12 PEX19 EIF3B SYP HSPBP1 HMOX1 PCDHGB6 PLOD3 TKT TOMM22 LPCAT4 CHPF2 FLNC CLSPN ADAP1 MEF2D RBM12B G3BP1 CTPS2 ACO2 PRR5 MSMB DNAAF5 TSFM IL13 CLDN14 WTAP ELMO1 NABP2 PEA15 SLC6A2 NUBP2 IFRD2 KNOP1 NQO1 DTX3 COMMD4 PRKCD ARFIP1 NOC2L CD99 EIF6 PHTF1 GPR25 SPAG11A MSRB1 ATP13A1 FN1 ADRA2C WDR62 MRPL34 RXRA GGA3 DCSTAMP SLC12A8 ATG13 ACTB TIMM10 PEPD MUC3A SIGLEC6 POLE
Column: 41598_2019_45989_MOESM4_ESM.xlsx-CD19_Greenyellow-ABHD14A
Caption: genes that appeared in more than one module before GSVA enrichment scoring (Supplementary Data **S3**)  Dataset 3

Genes (73): MCOLN1 FAF2 GUK1 POLD3 NUCLEOLIN MCM5 MPHOSPH10 NOL7 NRDC SF3B2 PA2G4 DAP MAGED1 GPAA1 GAPDH EIPR1 CD58 GPI LRP8 PSMB4 SSRP1 NUDT1 ATF4 AP3D1 NUP205 PARP4 GCN1 EDF1 DYNLRB1 MAPKAP1 BCKDK IMP4 TRAP1 PPIH ALDOA MRPL11 ATP1A1 BCL2L11 TUBB4B TUBB3 IRAK1 C12orf43 LRPAP1 SLC43A3 PUS3 COG7 TUBA1B RHOB RNF114 MECR EIF3I TBC1D15 DENND3 AHCY ADI1 TUBA1C FTSJ1 XRCC6 KARS1 SDF4 YBX1 HPF1 NDUFV2 WDR45 TUFM CCT7 GSTZ1 ERGIC3 ADSL ZNF410 MCM7 DDX39A GPN1
Column: 41598_2019_45989_MOESM4_ESM.xlsx-CD19_Steelblue-ABCF1
Caption: genes that appeared in more than one module before GSVA enrichment scoring (Supplementary Data **S3**)  Dataset 3

Genes (271): GFPT1 MTF2 SMARCC1 CHST15 ROCK2 TPD52 TMED3 PRKAR1A PAPOLA SHCBP1 EXOC5 UBR5 YIPF6 RSRC2 VIM CSNK1G3 TGDS BRCC3 MLLT10 RPRD1A NUDT4 DNM1L HSPA9 CREB3L2 HMGCR UFL1 PTP4A2 ITGA4 NNT CLCC1 CLASP2 APOBEC3B ANP32B UBXN4 SRPK1 NIBAN1 PDIA5 RIF1 CAPN7 KCTD3 PLAAT2 KRR1 LTN1 NMD3 GLUD1 ADSS2 CLDND1 ANXA5 RDX DAD1 COBLL1 CDK17 CSPP1 S100A10 ARMC1 ENPP3 OAT TFDP1 COPB1 BBIP1 CDK2AP2 RNF115 NUP50 STRN3 PLEKHA6 DDX3X SELENOT AZIN1 FAIM BBS7 ANKRD36 RNPEP TFCP2 ARID3A TXNRD2 CUL4B HIRA EPHA4 SPOP IMPA1 HSPH1 TLK2 PDIA3 MORF4L1 KCNJ13 COPG1 CENPQ PTGES3 GLDC RBM3 DENND5B DNAJA2 ASNS PHYH ISOC1 SCARB2 CPOX WDR44 REEP5 ZDHHC13 DNMT3B BAG2 NBR1 CAAP1 GCLC TENT5C ITM2A ORC2 DNAAF2 FXR1 TOPORS MAN2A1 SEC63 SRP72 ETFA FLI1 WIPF1 BUB3 SS18 DCTN4 RB1CC1 DRC9 MRPL35 ILF2 IQGAP1 TOR1AIP1 PIAS2 SERP1 DAPK1 TES UBA6 BTN1A1 IQCB1 FNDC3A TAF2 ROCK1 UBE4B PLK2 MACO1 FBXO46 FPGT TRRAP STK38L UBE3A GPNMB SLC25A17 CORO1C CTBP1 FEM1C GOLPH3 BZW1 ZNF706 PAPSS1 URI1 ALG6 NIPSNAP2 COL13A1 RAD17 ZFAND1 ACTR2 MAN1A2 USO1 HNRNPU DDX18 ANKRD12 LINS1 ENTPD1 RHOQ CD86 CEP57 TFB2M SRSF1 MAPRE1 OSBPL9 ECHDC1 NXPE3 ARFGAP3 PARM1 PIGK SUMO4 MFN1 PPP3R1 LIMS1 RECQL DNAJB9 YAF2 TRA2A MAD2L1 SPTSSA MACROH2A1 ANXA7 SPTLC1 SRSF3 RTN3 IFT52 ACAT1 GDI2 NAGA DNAJC10 DMC1 POU4F1 GPX7 EIF5 PTPN11 NFX1 IL12B SCYL2 TOR1A ARL4C SLC7A1 YTHDF2 TMEM39A EED SLC33A1 OXR1 EIF1AX TP53I3 MED17 G3BP2 PHF7 SNX4 STEAP3 PTPN22 SEL1L3 ARL5A RBBP4 ZFR RNF19A TUBGCP3 M6PR FBXW7 INSIG1 UBE2G1 ATXN1 PELI1 PAQR3 API5 PGPEP1 ZBTB32 PRPS1 RCBTB2 GALNT1 RPL36AL MTDH MZB1 CDC42 HS2ST1 EGLN1 SPAG1 PLAAT3 CDK14 CCP110 SLC30A5 SGPP1 MED13L GLUD2 CAPRIN1 L2HGDH SNX13 ACSL4 SLC39A6 IKZF5 BCKDHB TM9SF2 SP3 UBA5 PRKCI ANKRD17 YIPF5 TRIM23 TOMM70
Column: 41598_2019_45989_MOESM4_ESM.xlsx-CD19_Turquoise-ACADM
Caption: genes that appeared in more than one module before GSVA enrichment scoring (Supplementary Data **S3**)  Dataset 3

Paper: PMC6610624 (part 1 of 4)
